Paper: PMC10895275
Source: Rummagene, which extracts columns of genes from supplementary tables. Genes are given as human symbols even where the study used another organism, and not in the table's order.

Column: pnas.2314128121.sd01.xlsx-sheet-Unnamed_5
Genes (816): A2M, ABCE1, ACAA2, ACADM, ACADS, ACADVL, ACAT1, ACIN1, ACLY, ACO2, ACSM5, ACTA1, ACTA2, ACTB, ACTBL2, ACTG1, ACTN1, ACTN4, ACTR2, ACTR3, ADAM10, ADH1A, ADH1B, ADH1C, ADK, ADPGK, ADPRHL1, AFF2, AFG3L2, AGR2, AHNAK, AHSA1, AHSG, AIFM3, AK1, AKAP12, AKAP17A, AKR1C2, AKR1C3, ALB, ALDH1A1, ALDH1L2, ALDH9A1, ALDOA, ALK, AMBP, ANAPC7, ANK3, ANKRD1, ANKRD26, ANKS6, ANKUB1, ANOS1, ANXA1, ANXA11, ANXA2, ANXA4, ANXA6, APEH, APEX1, ARHGAP21, ARID1A, ARID4A, ARL3, ARNT2, ARPC1A, ARPC1B, ARPC3, ARSG, ART5, ASAP3, ASXL3, ATAD3A, ATF7, ATG3, ATIC, ATL2, ATP1A1, ATP1B1, ATP1B3, ATP2A2, ATP8A1, ATP9B, ATRX, ATXN3, B2M, BAG5, BBS10, BCKDHB, BDH1, BEND3, BKGD, BLMH, BLTP2, BPNT1, C15orf40, C17orf78, C1R, C1S, C3, C4B, C6, CA1, CA10, CA2, CAD, CADM4, CALM3, CALML3, CAMK1D, CAND1, CAP1, CAPZA2, CARTPT, CASK, CAST, CBR4, CBX5, CCDC191, CCDC192, CCDC196, CCDC7, CCDC88B, CCDC91, CCL15, CCSER2, CCT2, CCT4, CD163L1, CD2AP, CD59, CD5L, CDA, CDH17, CEBPB, CEP135, CEP290, CERS2, CFL1, CHAD, CHDH, CHKB, CISD1, CKAP2L, CKB, CKM, CKMT1A, CLIC1, CLIC2, CLIC4, CLTC, CMBL, CNN1, CNN2, CNOT10, COL12A1, COL4A2, COL4A5, COL6A1, COL6A3, COLGALT1, COMMD9, COPB2, COPG1, COPG2, CORO1A, CORO2B, CP, CPAP, CR1, CRABP2, CRIP1, CRIP2, CRKL, CRLF3, CROCC, CRYBG1, CS, CTNNA1, CTNNB1, CTPS2, CTSB, CTSD, CTSV, CYB5B, CYB5R1, CYFIP2, CYP2D6, CYP4F8, DARS2, DCK, DDAH2, DDB1, DDX3X, DENND2A, DENND5B, DGKA, DHFR2, DHODH, DHRS11, DHRS4, DHRS7, DHRS9, DHX15, DMRT2, DNAJC3, DNAJC7, DOCK1, DOCK11, DOP1B, DPEP1, DPP3, DRC4, DSP, DSTN, DYNC1H1, DYNC1LI2, ECPAS, EEF1A1, EEF1A2, EEF1B2, EEF2, EFCAB5, EFTUD2, EIF1, EIF1AX, EIF2S3, EIF3E, EIF3G, EIF4A2, EIF4H, EIF5A, ELAPOR1, ELMO3, ELOB, ELOC, ELOVL1, EML2, ENO1, ENO3, ENTPD1, ENTPD5, EPB41, EPCAM, EPHB2, EPHX1, EPPK1, EPRS1, ERH, ERI3, ERO1A, ESD, ETFB, ETHE1, EVC2, EXO5, EXOSC1, EXPH5, F11R, F2, F9, FABP1, FABP4, FABP5, FAM111B, FAM219B, FAM3D, FANCM, FASN, FBH1, FBP1, FBXO47, FCGBP, FDPS, FER1L6, FGA, FGB, FKBP3, FKBP4, FLII, FLNA, FLNB, FLNC, FPGT-TNNI3K, GALNT4, GAPDH, GART, GATD1, GC, GDI1, GDI2, GFPT1, GGCT, GLG1, GLRX3, GMDS, GMPPB, GNAI1, GNAI2, GNAI3, GNB2, GOLGA2, GOLGB1, GOT2, GPA33, GPD1, GPD2, GPX2, GRIN1, GSDMD, GSTM3, GSTP1, GTF3C2, GUCA2A, GZMK, H1-2, H3C15, HAAO, HADHA, HAGH, HARS1, HBA1, HBA2, HBB, HBD, HBE1, HBZ, HDGFL2, HDHD3, HIBADH, HK2, HLA-A, HLA-B, HLA-C, HLA-DQA1, HLA-DQB1, HLA-DRB1, HM13, HMGB1, HMGCS1, HNRNPC, HNRNPD, HNRNPDL, HNRNPL, HNRNPM, HNRNPU, HNRNPUL1, HNRNPUL2, HORMAD2, HP, HPX, HSD11B2, HSD17B10, HSD17B4, HSP90AA1, HSPA1B, HSPA4, HSPA5, HSPA8, HSPA9, HSPD1, HSPE1-MOB4, HSPG2, HSPH1, IDH1, IDH2, IDO2, IFT172, IGF2R, IGK, IGL, IL19, IL6ST, ILF3, ILK, INF2, INTS3, INTS6, IQGAP2, IRAK2, IRAK3, ISG15, ISOC2, ITCH, ITGA6, ITGAV, ITIH2, ITPA, IVD, JAG1, JCHAIN, JPH2, JUP, KDM2A, KHSRP, KIF5B, KIR2DS5, KMT2A, KMT2C, KNG1, KNOP1, KRAS, KRT1, KRT10, KRT14, KRT24, KRT6A, L1CAM, LAMA1, LARP4, LARS2, LCP1, LDHA, LDHB, LENG9, LGALS4, LIMA1, LIN7B, LMNA, LMNB1, LOC102724023, LOC102724159, LPCAT1, LPCAT2, LRG1, LRP1, LRPPRC, LRRC47, LRRC59, LRRC74B, LRRIQ1, LRRK2, LSM14A, LSM5, LY75, LYZ, MANF, MAOA, MAPK13, MCAM, MCCC2, MCM10, MCM6, MCM9, MCPH1, MCTS2, MDH2, ME3, METAP2, METTL16, METTL25, METTL26, MFSD2B, MGLL, MGMT, MIEN1, MIER3, MKI67, MPO, MRPL37, MRPL46, MRPL54, MRPS17, MRRF, MRTO4, MSH2, MSI2, MT-CO1, MT-ND5, MTCL1, MTHFD1, MTHFSD, MTMR11, MTPN, MTREX, MUC5B, MYH11, MYH9, MYL6, MYLK, MYO1C, MYO1D, MYO5B, NAP1L1, NASP, NAV1, NAV3, NCBP1, NDE1, NDRG3, NDRG4, NDUFA10, NDUFV1, NEB, NECAP1, NECAP2, NEFM, NFAT5, NHLRC3, NIPSNAP3A, NLN, NLRP8, NME2, NNT, NOD2, NOMO2, NPC2, NPEPPS, NSD2, NTPCR, NUDT4, NUGGC, NUP98, NUTF2, NXF2B, ODAD4, ODR4, OGDH, OGFR, OR6C6, ORM1, OSBPL11, OTUD6B, OXA1L, OXCT1, P4HB, PA2G4, PABPC1, PACRGL, PAK3, PARK7, PARP1, PARP4, PCBP1, PCCB, PCDHGB2, PCNA, PCNT, PCOLCE, PDCD6IP, PDIA3, PDIA4, PDXDC1, PDXK, PDXP, PDZD2, PEA15, PEBP1, PELP1, PEX1, PFDN4, PFKFB3, PFN1, PGAM1, PGK1, PGM2, PGP, PHACTR2, PHB1, PHB2, PHGDH, PIGB, PIGR, PIK3C2A, PIK3C2G, PIK3CG, PIN1, PKM, PKN3, PLA2G2A, PLEC, PLPBP, PLS1, PLXNB2, PNPT1, POLR3G, POTEJ, PPA1, PPIA, PPIF, PPP2CA, PPP4R4, PRDM10, PRDX1, PRDX2, PRDX3, PRDX4, PRDX6, PREP, PRKAG1, PRKDC, PRMT1, PRRT3, PSMA3, PSMA4, PSMA7, PSMB1, PSMC6, PSMD1, PSMD13, PTF1A, PTGS1, PTPA, PTPRF, PWWP4, PYCARD, PYGL, PYURF, QSOX1, RAB14, RAB23, RAB24, RAB26, RAB3GAP1, RAC1, RACK1, RALY, RAN, RANBP1, RANGAP1, RAP1B, RARS1, RBM14, RCC1, RCC2, RENBP, RETSAT, RFC2, RGS9, RHD, RNASE1, RNASE3, RNF111, RNF130, RNF31, RNF7, RNPEP, RPA3, RPL10, RPL10A, RPL10L, RPL17, RPL24, RPL27A, RPL3, RPL30, RPL5, RPL7A, RPL8, RPL9, RPLP0, RPLP1, RPN1, RPS11, RPS12, RPS14, RPS16, RPS19, RPS20, RPS3A, RPS4X, RPS5, RPS6KA6, RRBP1, RSF1, RSL1D1, RTCB, S100A11, S100A16, SAE1, SAMD7, SAMD9L, SDHA, SEC61A1, SEL1L2, SELENBP1, SELPLG, SEPTIN2, SERPINB5, SERPINC1, SF3B3, SFXN2, SHMT2, SKIC3, SKIDA1, SLC16A12, SLC24A2, SLC25A30, SLC2A7, SLC35G1, SLC4A11, SMARCD1, SMN1, SMPX, SMTNL1, SND1, SOBP, SOCS2, SOD1, SPAG1, SPATA24, SPATA31D1, SPATA33, SPTAN1, SPTBN1, SPTLC1, SRP19, SRP68, SRP9, SRSF3, SRSF5, SRSF9, STARD5, STAT1, STK39, STOM, STOX2, STRAP, STRBP, STUB1, SUPT5H, SYDE2, SYK, TAGLN, TAGLN2, TANC2, TAOK2, TBC1D32, TCOF1, TCP1, TDRD6, TES, TESPA1, TET2, TF, THOC3, THRAP3, THYN1, TLN1, TM9SF2, TM9SF4, TMED10, TMEM106A, TMEM126A, TMEM35A, TMPRSS11A, TOE1, TOP2B, TPI1, TPM1, TPM2, TPM3, TPP2, TRIO, TRIP11, TSFM, TTC12, TTC39A, TTN, TTR, TUBA1A, TUBA1C, TUBA4A, TUBB6, TXN, U2AF1, U2SURP, UBA1, UBE2I, UBE2L3, UBE2L6, UBE2V1, UBE2V2, UBE3B, UCP1, UGDH, UGGT1, UGT2A3, UNC80, UPF1, USH2A, USP7, UTRN, VAC14, VBP1, VCL, VCP, VDAC2, VPS28, VPS29, VPS37D, VPS4B, VRK3, VSIG2, WARS1, WDR1, WDR19, WDR37, WNK2, XKR4, YARS1, YWHAH, YWHAQ, ZFAND6, ZFP36L1, ZFPM1, ZNF17, ZNF185, ZNF354C, ZNF443, ZNF470, ZNF503, ZNF512, ZNF516, ZNF705A, ZNRD2

Column: pnas.2314128121.sd03.xlsx-Kla_sites-Unnamed_6
Genes (741): AATF, ACIN1, ACOT13, ADAR, ADIRF, ADNP, AFF4, AHCTF1, AHDC1, AHNAK, AKAP12, AKAP8, AKT1S1, ALYREF, ANAPC1, ANLN, ANXA1, AP2A1, APEX1, API5, APOB, APTX, ARCN1, ARFGAP1, ARHGAP12, ARHGAP29, ARID1A, ARID2, ARID4B, ARL6IP5, ARMC1, ASPSCR1, ATP5F1A, ATP5PD, ATRIP, ATRX, ATXN2L, BAG2, BAZ1A, BCAS2, BCAT2, BCLAF1, BMS1, BOD1L1, BOP1, BPTF, BRD2, BRD4, BRIX1, BSG, BTAF1, BUD13, BUD31, BZW1, C11orf98, C1orf52, C9orf78, CACYBP, CAMK2D, CAPG, CAPZA1, CAPZB, CARMIL2, CAST, CAVIN1, CBFB, CBLL1, CBX1, CBX3, CBX8, CCDC117, CCDC6, CCDC86, CCNT1, CCT2, CCT3, CD2BP2, CD9, CDC37, CDC5L, CDC73, CDK12, CDK13, CDK2, CDK7, CDK8, CDV3, CDYL, CEBPZ, CEP170, CHAF1A, CHAMP1, CHD1, CHD4, CHERP, CHMP4B, CIAPIN1, CLINT1, CMSS1, CMTR1, CNN2, CNN3, COIL, COPS4, CORO1C, CPSF1, CPSF2, CPSF6, CREB1, CRNKL1, CSDE1, CSRP1, CTBP2, CTNNA1, CTNND1, CTTN, CUL4A, CUL4B, CUL5, CUX1, CWC15, CWC22, CWC25, CWC27, CXXC1, DAXX, DCAF1, DCAF13, DCUN1D5, DDA1, DDT, DDX10, DDX17, DDX20, DDX21, DDX23, DDX24, DDX41, DDX42, DDX46, DDX5, DDX50, DDX52, DDX54, DGCR8, DHX16, DHX37, DHX38, DHX9, DIDO1, DKC1, DNAJB1, DNAJC17, DNAJC8, DNMT1, DNTTIP1, DNTTIP2, DPF2, DPY30, DRAP1, DUS1L, DUSP11, EBNA1BP2, ECH1, ECHDC1, ECI2, EDC4, EDF1, EED, EEF1A2, EFHD2, EHMT1, EHMT2, EIF2S1, EIF2S2, EIF3A, EIF3B, EIF3C, EIF3G, EIF3J, EIF4B, EIF4G1, EIF4G2, EIF4H, ELL, ELOA, EMG1, EML4, ENO1, EPCAM, ERCC3, ESD, ESF1, ETF1, EXOSC10, EYA3, FABP5, FAM169A, FAM50A, FANCD2, FBL, FIP1L1, FKBP5, FLYWCH2, FNBP4, FRG1, FTSJ3, FUS, GAPVD1, GATAD2A, GATAD2B, GCLM, GEMIN5, GIGYF2, GIPC1, GLOD4, GLUD1, GMPR2, GNL2, GNL3, GPATCH4, GPATCH8, GPRC5A, GTF2B, GTF2E2, GTF2F1, GTF2I, GTF3C1, GTF3C2, GTF3C4, GTPBP4, H1-10, HAT1, HCFC1, HDAC1, HDAC2, HDAC6, HDGF, HDGFL2, HEATR1, HELLS, HEXIM1, HMGA1, HMGB1, HNRNPA0, HNRNPA1, HNRNPA3, HNRNPAB, HNRNPC, HNRNPD, HNRNPF, HNRNPH1, HNRNPK, HNRNPL, HNRNPR, HNRNPU, HNRNPUL2, HPCAL1, HSPA4, HSPA9, HSPD1, HTATSF1, IARS2, IGBP1, IK, ILF3, IMP3, IMPACT, INIP, INTS10, INTS12, INTS3, INTS4, INTS6, IPO11, IRF2BP1, IRF2BP2, ISY1, ITGA3, ITPRID2, JMJD1C, KAT7, KDM3B, KHDRBS1, KHSRP, KIAA1671, KIF22, KIF5B, KIN, KPNA1, KPNA6, KRR1, LANCL1, LARP1, LARP7, LASP1, LBR, LEMD3, LENG8, LEO1, LIG1, LIMA1, LMNA, LRPPRC, LSR, LUC7L, LYAR, MAD1L1, MAP2K4, MAP4, MARCKSL1, MATR3, MBD2, MBD3, MCM3, MDC1, MDH2, MECP2, MED13L, MED14, MED16, METTL1, MFAP1, MGA, MIER1, MISP, MKI67, MORC2, MORC3, MORF4L1, MPHOSPH10, MPHOSPH6, MRE11, MRPL12, MRTO4, MSH2, MSH6, MT-ATP8, MTA1, MTA2, MTA3, MTREX, MVD, MYBBP1A, MYCBP, MYG1, NAB2, NACC1, NAT10, NCBP1, NCBP3, NCDN, NCOA5, NCOR2, NELFA, NFIC, NHP2, NIFK, NKRF, NKTR, NMNAT1, NOC3L, NOC4L, NOL10, NOL6, NOL7, NOL8, NOLC1, NONO, NOP14, NOP2, NOP56, NOP58, NOSIP, NSF, NSFL1C, NSRP1, NUCLEOLIN, NUDT21, NUFIP2, NUMA1, NUP133, NUP153, NUP50, NUP98, NVL, OCLN, OGA, OGFR, OLA1, ORC2, OSBPL11, PABIR2, PABPN1, PAF1, PAK1IP1, PAK2, PAPOLA, PAPSS1, PARN, PATJ, PAXBP1, PAXX, PBK, PBRM1, PCF11, PCNP, PCYT1A, PDAP1, PDCD5, PDIA4, PDLIM1, PDLIM5, PDLIM7, PDS5A, PDS5B, PELP1, PES1, PFKP, PHC2, PHF10, PHF23, PHF3, PHF6, PHIP, PHRF1, PINX1, PIP4K2A, PIP4K2C, PLEC, PLRG1, PML, PNISR, PNKP, PNN, POLB, POLDIP3, POLR1A, POLR1E, POLR2A, POM121, POP1, PPA2, PPAN, PPHLN1, PPIG, PPIL2, PPIL4, PPM1G, PPME1, PPP1CB, PPP1R10, PPP1R12A, PPP1R13L, PPP1R14B, PPP1R2, PPP2R5D, PPP4R2, PPP4R3A, PPWD1, PQBP1, PRCC, PRDX1, PRKDC, PRP4K, PRPF3, PRPF31, PRPF38A, PRPF38B, PRPF4, PRPF6, PRPF8, PRRC2C, PSMA1, PSMC3, PSMD12, PSME3IP1, PSPC1, PTBP1, PTMA, PTPN2, PUF60, PUM3, PUS7, PWP2, QRICH1, RACGAP1, RALY, RANBP2, RB1, RBBP4, RBBP6, RBM10, RBM14, RBM15, RBM17, RBM22, RBM25, RBM26, RBM27, RBM28, RBM34, RBM39, RBM5, RBM6, RBP1, RCC2, RECQL, REXO2, RFC1, RGS10, RIF1, RIOX2, RNF20, RNGTT, RNMT, RNPS1, RPA1, RPF2, RPL24, RPL27A, RPL6, RPP38, RPRD2, RPS11, RPS13, RPS14, RPS19BP1, RPS23, RPS27, RPS3, RPS8, RRP12, RRP15, RRP1B, RRP8, RRP9, RRS1, RSBN1, RSF1, RSL1D1, RSRC2, RTF1, RTF2, SAE1, SAFB, SAP30BP, SARNP, SART1, SCAF11, SENP3, SEPTIN9, SERBP1, SET, SETD2, SF1, SF3A1, SF3B1, SF3B2, SF3B6, SFN, SFPQ, SFSWAP, SGF29, SH3GL1, SHMT2, SIN3A, SIN3B, SINHCAF, SKP1, SLC25A5, SLC25A6, SLC3A2, SLC4A1AP, SLK, SLTM, SLU7, SMARCA5, SMARCAD1, SMARCC1, SMARCC2, SMARCD1, SMARCD2, SMC3, SMN1, SMNDC1, SMTN, SNRNP200, SNRNP40, SNRPA1, SNRPB2, SNW1, SOD2, SON, SP100, SPAG7, SPEN, SRBD1, SREK1, SRP14, SRRM1, SRRM2, SRRT, SRSF5, SS18, SSB, STAG1, STIP1, STK39, STMN1, STOML2, SUB1, SUDS3, SUGP1, SUGP2, SUPT16H, SUPT5H, SUZ12, SYMPK, TAF15, TAF3, TAF4, TARDBP, TASOR, TASOR2, TBCB, TBL1XR1, TCEA1, TCOF1, TERF2, TERF2IP, TES, TEX10, TFIP11, THAP4, THOC2, THRAP3, THUMPD1, TIMELESS, TJP1, TLK2, TMOD3, TMPO, TOE1, TOM1L1, TOP1, TOP2A, TOP2B, TP53BP1, TPR, TPX2, TRA2A, TRIM25, TRIM33, TRIM47, TRIP12, TRIP4, TRIR, TRMT1, TRMT1L, TRMT6, TSLIG2, TSLIG3A, TSSC4, TXNRD1, U2SURP, UBAP2L, UBE2M, UBE2T, UBE2V2, UBTF, UHRF1, UIMC1, UQCRH, USP10, USP3, USP36, USP7, UTP14A, UTP20, UTP23, UTP25, UTP3, VASP, VDAC3, VIRMA, WAC, WAPL, WBP11, WBP4, WDHD1, WDR3, WDR33, WDR36, WDR4, WDR43, WDR45B, WDR74, WDR89, WRN, WRNIP1, XAB2, XPC, XRCC1, XRCC4, XRCC6, YAP1, YARS1, YLPM1, YTHDC1, YY1, ZBTB7B, ZC3H13, ZC3H14, ZC3H18, ZC3H4, ZC3H8, ZCCHC8, ZFAND1, ZFC3H1, ZFP91, ZFR, ZGPAT, ZMYM4, ZMYND8, ZNF148, ZNF207, ZNF217, ZNF280C, ZNF280D, ZNF326, ZNF385A, ZNF451, ZNF48, ZNF592, ZNF609, ZNF638, ZNF644, ZNF787, ZRANB2, ZYX

Column: pnas.2314128121.sd03.xlsx-Kac_sites-Unnamed_6
Genes (535): ABCB10, ABCD3, ABHD10, ACAA2, ACADM, ACADVL, ACAT1, ACIN1, ACLY, ACOT9, ACOX1, ACSF2, ACTL6A, ADAR, ADIRF, ADNP, ADO, AFG3L2, AHNAK, AK2, AK3, AKAP1, AKAP12, AKAP8, AKAP8L, AKR1A1, ALDH18A1, ALDH1B1, ALDH5A1, ALDH6A1, ALDOA, ANXA2, ANXA6, AP2A1, APEX1, API5, ARFGAP1, ARHGDIA, ARID1B, ASH2L, ATAD2, ATAD3A, ATAD3B, ATP5F1A, ATP5F1C, ATP5PD, ATP5PF, ATP5PO, ATRX, AUH, BAD, BAG2, BAZ2A, BCKDK, BCLAF1, BPHL, BRD1, BRD2, BRD4, BRD7, BUD13, C1QBP, CAD, CALD1, CALM3, CALR, CARS2, CAST, CAT, CBLL1, CBX3, CCAR1, CCAR2, CCDC124, CCNT1, CCT3, CCT6A, CCT8, CDC42, CDK13, CDKN2AIP, CEP192, CFAP20, CFL1, CHAF1A, CHAMP1, CLPP, CLYBL, CNP, COX4I1, COX5B, CPNE3, CPSF2, CREBBP, CS, CSNK1A1, CUL1, CUL4A, CWC15, CWC27, CYB5B, CYCS, CYP51A1, D2HGDH, DCPH1, DCPS, DDB2, DDX1, DDX18, DDX21, DDX23, DDX39A, DDX39B, DDX42, DDX46, DDX51, DECR1, DHTKD1, DHX15, DHX40, DHX9, DKC1, DLAT, DLD, DLST, DNAJA2, DNAJB1, DOCK7, DSN1, DSP, DYNC1LI1, ECH1, ECHDC1, ECI1, EEF1A1, EEF1A2, EEF1D, EEF1G, EEF2, EFTUD2, EHHADH, EIF3M, EIF4A1, EIF4E, ELOVL5, ENO1, EP300, EP400, EPB41L5, EPRS1, ESF1, ESYT1, ETFA, EWSR1, EXOSC2, EZR, FAHD2A, FAM76B, FASN, FASTKD1, FBL, FDPS, FH, FKBP4, FLNC, FOXRED1, FSCN1, FTSJ3, G3BP1, GAPDH, GATB, GFM1, GFM2, GLUD1, GMPS, GNL3, GNPAT, GOT2, GSTK1, GSTO1, GTF2F1, GTF2I, H2BC5, H4C1, HADH, HADHA, HDAC1, HIBCH, HJURP, HMCES, HMGA1, HMGB2, HMGCL, HNRNPA1, HNRNPA2B1, HNRNPA3, HNRNPC, HNRNPD, HNRNPF, HNRNPK, HNRNPL, HNRNPM, HNRNPR, HNRNPU, HNRNPUL1, HPRT1, HSD17B4, HSP90AA1, HSP90AB1, HSP90B1, HSPA9, HSPD1, HSPE1, IARS2, IDE, IDH2, IK, ILF2, ILK, IMPDH2, ING5, INTS3, IRF2BP1, KHDRBS1, KIF2A, KMT2A, L2HGDH, LACTB2, LAP3, LARP7, LARS2, LBR, LENG8, LETM1, LGALS1, LIG3, LMNA, LMNB1, LRPPRC, LRRC59, LYAR, LYPLA1, MACROD1, MATR3, MCCC1, MCM4, MCM7, MDC1, MDH2, ME2, MEAF6, MED1, MED13, MED6, MEF2D, MEPCE, MGME1, MKI67, MMUT, MORC3, MRPL19, MRPL3, MRPL44, MRPL47, MRPS18A, MRPS22, MRPS7, MRPS9, MRRF, MSH2, MSN, MTHFD1L, MTHFD2, MTHFS, MTOR, MTREX, MYCBP, MYG1, MYH9, NAA50, NADK2, NAE1, NDUFB6, NDUFS2, NDUFV1, NDUFV2, NFRKB, NIPSNAP3A, NKTR, NME1, NOC2L, NOL8, NOLC1, NONO, NOP14, NOP2, NOSIP, NPC2, NPEPPS, NPM1, NT5DC3, NUCLEOLIN, NUDC, NUDT5, NUP133, NUP153, NUP188, OCIAD2, OGDH, ORC4, OSTF1, OXCT1, PAICS, PAK2, PAPOLA, PARN, PARP1, PATJ, PAXBP1, PCBP1, PCBP2, PCK2, PDAP1, PDE12, PDHA1, PDIA3, PDLIM2, PDS5A, PGAM5, PHAX, PHB2, PHF3, PHF5A, PHF6, PHGDH, PHIP, PHRF1, PIP4K2A, PITRM1, PKN2, PLEC, PNPT1, POLDIP2, POP4, PPA2, PPAT, PPCS, PPIA, PPIE, PPIF, PPIG, PPIL2, PPME1, PPP4R2, PRCC, PRDX2, PRKDC, PRMT1, PRPF19, PRPF31, PRPF40A, PRPF8, PRR12, PRRC2C, PSAT1, PSIP1, PSMA2, PSMA3, PSMA6, PSMD11, PSMD3, PSMD7, PTGES3, PTMA, PTPN11, PUF60, PWP2, QDPR, RAB10, RAB8A, RANBP10, RANBP2, RANBP9, RBBP4, RBBP6, RBBP7, RBM14, RBM27, RBM5, RBMX, RCC2, REPS1, RETSAT, REXO2, RFC2, RFC4, RGS10, RIDA, RIF1, RPA1, RPL10, RPL10A, RPL11, RPL17, RPL23A, RPL24, RPL36A, RPL5, RPS20, RPS24, RPS3, RPS3A, RPS7, RPSA, RRBP1, RSF1, RSL1D1, RTKN, RUVBL1, RUVBL2, S100A10, SAE1, SAFB, SART1, SDHA, SERBP1, SET, SETX, SF3A1, SF3A2, SF3B1, SF3B3, SFPQ, SFSWAP, SFXN4, SGTA, SHMT2, SIN3A, SLC25A24, SLC25A4, SLC25A5, SMARCA5, SMARCC1, SMARCC2, SMC3, SMN1, SMPD4, SNRNP200, SNRNP40, SNRPA, SNRPA1, SOD1, SOD2, SP3, SRRT, SRSF5, SRSF7, SS18, SSBP1, SSRP1, ST13, STMN1, STOML2, SUB1, SUCLG1, SUCLG2, SUGP1, SUGP2, SYNCRIP, SYNE2, SZRD1, TAF15, TAMM41, TASOR2, TCOF1, TCP1, TEX10, THRAP3, TJP2, TKT, TMEM209, TMF1, TP53BP1, TPD52L2, TPI1, TPM4, TPR, TRA2B, TRAP1, TRIM33, TRIR, TRMT1, TRNT1, TSFM, TUBB, TUFM, U2SURP, UBA1, UBA2, UCHL5, UNG, UQCRC2, USP22, USP7, UTP23, VAPA, VAPB, VDAC1, VDAC3, WBP11, WDHD1, WDR3, WDR33, WDR36, WDR43, WDR5, WIZ, XRCC1, XRCC5, YARS1, YARS2, YEATS2, YEATS4, YLPM1, YWHAZ, ZBTB35, ZC3H11A, ZC3H13, ZC3H14, ZC3H18, ZFR, ZMYM3, ZMYND8, ZNF638, ZRANB2
